Paper: PMC4944131
Gene lists read by software from the paper's tables and supplementary files (Rummagene). Names were converted to human gene symbols, whatever the organism studied; row order is not kept.

Column: srep29647.nxml--Gene
Caption: 1.0e-17. This gave us 28 genes with adjusted p-values ranging from 6.3E-063 to 5.5E-018 (**Table 1**)  Genes with highest statistical significance in Breast Cancer case/control comparative analysisTCEAL5PRB4PRB2SPRR2DFLGFAM47CMKI67OTOP1AHNAKOR10A2MYH1CSH2SPRR2BGH2CSH1TCEAL6KIR3DL1MAGEC1KRT33AOR10G8RFPL1MAGEA3KRT6BPDE4DIPSPRR2FKRTAP21-1IFNA21OR4A47
Genes (28): AHNAK, CSH1, CSH2, FAM47C, FLG, GH2, IFNA21, KIR3DL1, KRT33A, KRT6B, KRTAP21-1, MAGEA3, MAGEC1, MKI67, MYH1, OR10A2, OR10G8, OR4A47, OTOP1, PDE4DIP, PRB2, PRB4, RFPL1, SPRR2B, SPRR2D, SPRR2F, TCEAL5, TCEAL6
